Paper: PMC12268815
Source: Rummagene, which extracts columns of genes from supplementary tables. Genes are given as human symbols even where the study used another organism, and not in the table's order.

Column: jtd-17-06-4249-supplementary.pdf-0-Supplementary
Genes (222): ABHD18, ACBD3, ACTG2, ADAMTS1, AEBP1, AKAP3, ALPK3, AMIGO2, AMY1A, ANGPTL2, ANKRD23, ART3, ASPN, ASTN2, ATF3, ATP13A3, ATP1B4, BCHE, BEX2, BGN, BLM, BNIP3, BTG2, CA14, CACNA2D2, CACNB2, CCL8, CCN1, CEL, CES2, CFD, CHGB, CISH, CLSTN2, CMYA5, CNTN3, COG5, COL1A1, COL1A2, COL21A1, COL3A1, COL5A2, COLQ, COMP, CORO1A, CPLX1, CPLX3, CPNE5, CPVL, CRLF1, CSRP3, CYP1B1, DAP, DAPK2, DGKI, DHRS9, DIRAS3, DLL1, DNAJA4, DNER, DPT, EGR1, EGR3, ENO2, ENOSF1, ETNPPL, EXT1, FAM110C, FAM114A1, FAM81B, FASTKD1, FHL2, FMOD, FRMD3, G0S2, GABRE, GADD45G, GALNT16, GFPT1, GHRH, GINM1, GPNMB, GPR22, GRB14, GRIP2, GSTM5, GSTT2, HEXB, HLA-DMA, HLF, HOGA1, HOOK2, HPR, HSP90AB1, HSPA2, HTR2B, HTRA1, IER2, IGFBP2, IL17D, ISOC1, JUN, JUNB, KCNK3, KCNN2, KIFAP3, KLF10, KLHDC9, KLHL41, LAPTM4B, LAPTM5, LBH, LDAF1, LDHD, LGR6, LOXL1, LRRC2, LRRC49, LRRN3, LTBP1, LTBP2, LXN, MCOLN3, MFAP4, MPP3, MPZ, MRPL37, MT1X, MT3, MTCL1, MXRA5, MYBPC1, NCR3LG1, NES, NPPB, NR4A1, NR4A2, NTM, OTOGL, P2RX5, PAMR1, PARM1, PCSK1N, PDE8B, PDGFA, PHLDA1, PLEKHA2, PLEKHA7, PLEKHO1, POPDC3, PPP1R1A, PRKAR1A, PSPH, PTDSS1, PTGDS, PTX3, PXDN, PYGM, RALYL, RARRES2, RASD1, REC114, RELN, RNF216, RPL3L, SCRN1, SFRP4, SFRP5, SH3KBP1, SHD, SLC16A14, SLC25A5, SLC26A9, SLC27A6, SLC39A10, SLC6A6, SLC7A11, SLN, SMIM1, SMTNL2, SNAP47, SNAPC1, SNX22, SNX7, SOSTDC1, SPINK2, SPP1, ST3GAL1, STEAP2, STRIP2, STXBP6, SUSD4, SYT13, TGFBI, THBS2, THY1, TIMP1, TMEM163, TMEM176A, TMEM178A, TMEM71, TMT1B, TNNI1, TNNT1, TOB1, TRAK2, TRDN, TSPAN7, TYRP1, USP54, VCAN, VGLL2, VIT, VSNL1, VSTM2L, WASHC2C, WIPI1, XPC, XPR1, YWHAQ, ZFP36, ZNF106
